Paper: PMC3328468
Gene lists read by software from the paper's tables and supplementary files (Rummagene). Names were converted to human gene symbols, whatever the organism studied; row order is not kept.

Column: pone.0035175.s003.xls-Sheet1-Table_S2_The_primer_list_for_MSP
Caption: primer pairs were designed with the assistance of appropriate online software (http://www.urogene.org/methprimer/index1.html; Table S1, **Table S2**)  The MSP primer list. (XLS)  Click here for additional data file
Genes (93): PGR, CYB5R2, KCNV1, COL25A1, CHRDL2, ALDH1A2, BMP7, NEUROG2, NID2, CALCA, MAFA, NES, CDO1, SLC6A3, DLX4, TMEM163, FGF3, CYP26B1, IHH, OPRK1, CBX8, PGAM2, SBSPON, GFI1, JPH1, FOXD3, TAL1, TOX, BARHL1, SLC46A2, PADI2, CCND1, OXTR, SFRP2, BDNF, BHLHE23, BEND4, ARPC1B, SLC1A2, TUBB2B, MRGPRF, PHOX2A, LMX1A, HNRNPF, E2F8, NEUROG1, ACTA1, C2CD4B, LHX2, EVX1, ESX1, COBL, PROX1, DACH1, TBX20, LRATD2, HS3ST3A1, RADIL, RASD1, NAT16, CNTFR, VAX1, HOXC4, TMEM26, SLC6A4, CYP24A1, DGKK, LHX9, SP8, ECEL1, NOS1, HOPX, C1QL2, LAMA1, NPTX1, SCRT1, PAX6, TLX1, PCSK6, TRIM9, FEZF2, SCUBE3, CTSA, GRID1, GJD3, SLC6A20, ADRA1A, ISL2, NPPC, CDH8, SIM2, SNX31, ONECUT1

Column: pone.0035175.s002.xls-Sheet1-Unnamed_0
Caption: PCR (MSP) primer pairs were designed with the assistance of appropriate online software (http://www.urogene.org/methprimer/index1.html; **Table S1**)  The BSP primer list. (XLS)  Click here for additional data file
Genes (23): BEND4, SIM2, TLX1, PROX1, TUBB2B, DAZ3, BMP7, PGR, HS3ST3A1, LMX1A, TMEM26, TBX20, ECEL1, CNTFR, KCNV1, CDO1, AVPR1A, VAX1, TAL1, MAFA, SLC6A20, IRS1, NOS1

Column: pone.0035175.s005.xls-Sheet1-Unnamed_1
Caption: methylation information acquired in the library (a representative result is shown in Figure 2, **Table S4**)  BSP validation of methylation information in BCC and BM libraries. (XLS)  Click here for additional data file
Genes (22): IRS1, BMP7, SLC6A20, TLX1, PLTP, CDO1, ADRA1A, DAZ3, KCNV1, AVPR1A, BEND4, CNTFR, HS3ST3A1, PROX1, LMX1A, NOS1, TAL1, TBX20, SIM2, ECEL1, TUBB2B, VAX1
